Source: Rummagene, which extracts columns of genes from supplementary tables. Genes are given as human symbols even where the study used another organism, and not in the table's order.

Genes (11): ACTA1 CHIA CIDEA FABP3 MYL1 PRB1 PRH1 PVALB TMEM171 TNNC2 UCP1
Column: JCP-233-3282.nxml--Gene_symbol
Caption: stress pathway, glycerolipid metabolism, and type II diabetes mellitus signaling, are shown in Figure **4**  Identification of differentially expressed transcription factors in the salivary gland of klotho‐deficient micePPARGPPARANFE2L2CEBPAMYOD1

Genes (5): CEBPA MYOD1 NFE2L2 PPARA PPARG
Column: JCP-233-3282.nxml--Transcription_regulator

Paper: PMC5765504
